Paper: PMC6972849
Gene lists read by software from the paper's tables and supplementary files (Rummagene). Names were converted to human gene symbols, whatever the organism studied; row order is not kept.

Column: 41598_2020_57858_MOESM3_ESM.csv--sample
Caption: metabarcoding_data
Genes (33): ACRBP ADAM2 BRDT CAGE1 CRISP2 CT45A1 CTCFL DDX43 DDX53 DKKL1 FATE1 FMR1NB FTHL17 HORMAD1 KDM5B KNL1 LDHC LIPI LUZP4 MAGEC1 MAGEC2 MORC1 NXF2 PAGE5 PRSS50 SAGE1 SPA17 SPO11 SYCP1 TAF7L TEX15 TFDP3 TPTE
